Paper: PMC4501197
Gene lists read by software from the paper's tables and supplementary files (Rummagene). Names were converted to human gene symbols, whatever the organism studied; row order is not kept.

Column: 12864_2015_1704_MOESM2_ESM.xlsx-regevents_active_enhancers_1-gene_name
Genes (169): TBC1D23, MGA, VPS53, CCDC180, SIK3, KIAA1328, GALK2, MANBA, ANXA6, OSBPL3, MINDY1, ARAP1, FAM193A, EDEM2, TBCD, MAP3K7, USP8, HYCC2, ATG2B, DBF4B, SRBD1, PRTFDC1, SPAG9, STX2, LRP8, BLTP1, TGS1, KLHL2, RFX2, PPP2R5C, OSTM1, FSD1L, DENND4A, PLEKHM2, TARS2, ZNF638, CLCN6, FUBP3, EIF4G3, SENP7, TENM1, TNRC6A, ARID1B, ITPR1, SLC37A2, SFXN2, SNX14, SASS6, CDC42BPB, MYNN, ZNF207, OCRL, TBC1D2, ANKHD1, CLSTN1, AFDN, PRORP, FNIP1, ESYT2, LGMN, GPATCH8, CFAP44, IFT88, KATNIP, MCEE, SP140L, ZNF385A, LRP12, IPO11, PIBF1, ATP9B, SEC24B, TRIM14, VPS41, TBC1D5, PARD3, ACIN1, PLEC, TTLL11, APLP2, MIA2, SS18, FANCA, PUM2, VEZT, FNTB, CNNM3, ZMIZ1, INPP5B, SLC25A13, DMXL1, NCAPG2, IFT46, HROB, CCDC57, MACF1, DHX35, MYCBP2, LRRFIP2, ST7, CBFA2T2, BPNT2, ARHGEF12, ING3, SSH2, SLC35E2B, ZFYVE21, PTK2B, ANKIB1, ZKSCAN5, MAP2K5, GXYLT1, GAB1, PHKB, ZMYND8, CCNT1, PIEZO1, CSAD, AMMECR1, MFSD1, HAGH, ATR, RUBCN, MYH10, KDM4C, POFUT2, DCLRE1B, STXBP4, CORO7, SCAI, SPTAN1, WIPI1, PPP2R1B, MAN2B2, MAGOH, TUBGCP2, RPRD2, PPP4R1, GOLGA4, TFB1M, SCYL3, RAP1A, ACSM3, DNAJC8, LTBP4, TSNAX, EYA3, SLC4A7, UNC119B, CLIP2, TBCK, AKAP9, TMEM260, STAG1, CCDC138, ASPM, MTMR14, ALDH5A1, NAA16, ACLY, TUT7, PKNOX1, ATP11C, KDM4B, ARNT, CDK5RAP2, CCDC88C, TNRC6C, PIKFYVE

Column: 12864_2015_1704_MOESM2_ESM.xlsx-regevents_active_enhancers_2-gene_name
Genes (155): CDK5RAP2, TNRC6C, MYCBP2, FAM13B, TBC1D23, ITPR1, ARHGAP12, PTPN4, KLHL2, KMT2E, ATP11C, PIGN, BCAT2, TMEM260, OSBPL3, DNAJC8, IKBKE, RAPGEF6, TUT4, DBF4B, NCAPG2, SS18, CUL1, PPP4R1, PTER, ANKHD1, CBLB, HYCC2, ARHGEF12, INPP5B, MIF4GD, DCBLD1, MACF1, LRRFIP2, ANXA6, APLP2, ING3, SLC25A13, PTK2B, ESYT2, STX2, TTLL5, UBE2T, MACO1, MCEE, GXYLT1, CDC42BPB, BCOR, CCDC57, MFSD1, AFDN, TBC1D5, TFB1M, AKAP9, SCYL3, EYA3, SASS6, TAF1B, FUBP3, SLC37A2, MYH10, GOLGA4, PLEKHM2, MGA, CBFA2T2, ARID1B, MAP3K4, MAN2B2, INSIG1, KIAA1328, AMMECR1, SIRT5, PMAIP1, AP3M1, NUP62CL, SPTAN1, ATP5F1C, DNAJA3, PARD3, UNC119B, SBNO2, VPS41, MEAK7, ANKIB1, ZKSCAN5, BRAF, SRBD1, PIBF1, EDEM2, FNTB, ANKRD17, CORO7, ZNF638, STXBP4, DCLRE1B, CSAD, CCDC138, CCDC180, ARNT, MAP3K7, ACIN1, ZNF207, FAM78A, RABGEF1, CNTRL, USP8, TBX19, WDPCP, TNRC6A, LTN1, ANKRD12, PPP2R5C, KLHDC4, STAG1, GALK2, NCOR1, FOXJ3, SNX14, SSH2, TBC1D2, KDM4B, TRAPPC9, MYNN, POFUT2, ABHD18, VEZT, ARAP1, IPO9, ZSWIM4, TUT7, FAM168A, SENP7, G2E3, FNIP1, FTO, ASPM, PHKB, DMXL1, ATR, TSNAX, VPS53, PIEZO1, SSH1, SLC24A1, HAGH, ATP9B, GAB1, NEO1, BLTP1, TCF12, TM2D3, SUCO, EIF4G3, PUM2, LRP12

Column: 12864_2015_1704_MOESM2_ESM.xlsx-regevents_silent_enhancers_1-gene_name
Genes (177): VPS53, CCDC138, SOS1, TBCD, CCDC150, ZKSCAN5, GPR63, OSBPL3, CBFA2T2, BLTP1, SCYL3, KTN1, ATR, POLE2, GAB1, SASS6, ATP9B, MALT1, PRRC2B, SRBD1, USP8, MYO9A, PUM2, VPS41, SNX14, GPATCH8, OCRL, RPRD2, PIBF1, UBTF, ALKBH8, CCDC88C, LRRFIP2, PHF14, CEP250, STXBP4, ZNF217, KDM4C, ASPM, STX2, KLHL2, MFSD1, TBC1D23, ATP11C, MYH10, MIA2, MON2, SPAG9, LGMN, SEC23IP, TASOR2, KDM4B, FNTB, RBL2, SSH2, TP53INP1, CDK5RAP2, VEZT, STAG1, CA13, CLIP2, SENP7, RAB35, GK, RUBCN, KREMEN2, ST7, ZMYND8, GXYLT1, SP140L, PARD3, TFB1M, HLTF, MYCBP2, NAA16, FBXL4, GOLGA4, DBF4B, SIN3B, ARNT, SENP5, ARHGEF12, CDC42BPB, ERMP1, VPS13A, MAP2K5, TBC1D5, LLGL2, ARMC9, ANKIB1, PPP2R5C, CLSTN1, PAPOLG, FNIP1, STARD3NL, SDAD1, ZNF490, LRP8, ASAP1, CCDC57, MACF1, SCAI, GPCPD1, PRTFDC1, PRPF39, CSAD, TENM1, SLC4A7, PIEZO1, RLIG1, KIAA0586, TNRC18, TGS1, NCOA5, TAPT1, TASOR, SPTAN1, ZMIZ1, PPP2R1B, ARID1B, RAP1A, FAM193A, TYW5, TUT7, EDEM2, IPO11, SS18, ITPR1, LRP12, SEC24B, CRYZ, DMXL1, CFAP44, UGGT1, DHX35, ANXA6, ZNF638, DDHD1, IL17RB, HUWE1, KIAA1328, CENPU, PTK2B, ANKHD1, PPP4R1, PRORP, MPRIP, GINS1, TBC1D2, SIK3, CCDC180, FAM135A, CARD11, PHKB, PCM1, MANBA, DHX57, TNRC6C, SMG1, LIN9, SLC37A2, GALK2, UBOX5, PLEC, EYA3, DYRK4, VCF1, TLK2, ARAP1, EIF4G3, TMEM67, SLC35E2B, EFR3A, OSTM1, FSD1L, AKAP9, CARM1

Column: 12864_2015_1704_MOESM2_ESM.xlsx-regevents_silent_enhancers_2-gene_name
Genes (179): CRYZ, VPS41, KDM4B, VPS13A, MAP3K4, ZNF638, NCOR1, ZBTB14, FOXJ3, HLTF, STAG1, FNIP1, SMYD2, FBXO22, SETDB2, PCM1, IL17RB, SENP5, VCF1, SSH1, SS18, RPL39L, PMAIP1, PTPN4, ASPM, BET1, BCOR, KMT2E, LIAS, ANKHD1, PRPF40A, PARD3, ATP11C, ARID1B, KLHL2, PPP2R5C, IFT20, FAM168A, LRP12, PHC3, TP53INP1, KIAA1328, CBFA2T2, EIF4G3, SIN3B, SNX14, TNKS, UGGT1, BPTF, CSAD, TEP1, TCF12, ZNF490, MFSD1, DBF4B, VEZT, BRAF, TFB1M, RLIG1, RABGEF1, CDK5RAP2, ARHGAP12, CDC42BPB, SLC37A2, TNRC6C, ERMP1, PTK2B, TRAPPC9, PHF14, TBC1D23, LAMTOR3, PHLPP2, FCHSD2, CWF19L1, G2E3, MON2, SMG1, TASOR2, EDEM2, LIN9, HUWE1, CCDC150, ATP9B, DDHD1, SDAD1, SSH2, GPR63, STXBP4, ABHD18, PIBF1, DLGAP5, PPP4R1, IKBKE, EYA3, VPS53, GAB1, B3GALNT2, TBC1D2, ZKSCAN5, MACO1, DCBLD1, ARHGEF12, SRBD1, LMNB1, SPTAN1, TNRC18, ZSWIM4, VKORC1L1, TAF5, UBP1, GXYLT1, ATR, MBTD1, RAB35, LTN1, GALK2, SPIB, POLE2, CCDC180, TLK2, GOLGA4, CCDC138, BOD1L1, PIGN, CNTRL, PRPF39, FAM13B, ANXA6, ARAP1, DYRK4, PIEZO1, BLTP1, SCYL3, PUM2, STX18, ANGEL2, TAF1B, TBC1D5, MYCBP2, KIF21A, NEO1, FTO, FAM135A, KTN1, WDPCP, LRRFIP2, AKAP9, GPCPD1, FOXN2, ANKIB1, MYH10, NCOA2, ZGRF1, PTER, TTLL5, SBNO2, TUT7, TAPT1, DMXL1, SOS1, SPAST, USP8, RBL2, RPAP3, MACF1, STX2, CCDC57, ANKRD17, SENP7, FNTB, OSBPL3, ITPR1, ARNT, SASS6, GINS1, CBLB, PHKB, ANKRD12, RAPGEF6
